Paper: PMC4547408
Gene lists read by software from the paper's tables and supplementary files (Rummagene). Names were converted to human gene symbols, whatever the organism studied; row order is not kept.

Column: mmc1.xlsx-Sheet1-Supplementary_Table_1_Primer_sequences_used_in_RT-PCR
Caption: Supplementary Table 1Primer sequences used in RT-PCR
Genes (13): ACTB, CDH1, CDH2, FN1, KRT14, KRT18, KRT20, KRT5, MMP9, SNAI1, SNAI2, TWIST1, VIM
